Gene lists read by software from the paper's tables and supplementary files (Rummagene). Names were converted to human gene symbols, whatever the organism studied; row order is not kept.

Genes (13): IL24 ST13 ST7 CADM1 ST14 DENND2B CRYBG1 KLF6 RECK SDCBP CD82 ST18 MMP11
Column: 12866_2025_Article_4326.nxml-Table_1-Strain_no; 12866_2025_Article_4326.nxml-Table_2-Strains_No; 12866_2025_Article_4326.nxml-Table_3-Strains_No; 12866_2025_Article_4326.nxml-Table_4-Strain_No; 12866_2025_Article_4326.nxml-Table_5-Strain_No

Paper: PMC12379519
